Paper: PMC13704816
Source: Rummagene, which extracts columns of genes from supplementary tables. Genes are given as human symbols even where the study used another organism, and not in the table's order.

Column: pone.0360656.s002.xlsx-S3Table_MR_BMA_original_inputs-Unnamed_2
Genes (21): ACOT2, CD36, CYP3A5, CYP4A11, CYP4F2, FUT2, GCKR, HACL1, MCM6, MS4A6A, NUMA1, PECR, PHF21A, PKD2L1, PNPLA3, SCARB1, SLCO1A2, SLCO1B1, THEM4, TRIM65, UGT2B7

Column: pone.0360656.s002.xlsx-S3Table_MR_BMA_original_inputs-Unnamed_10
Genes (20): ACOT2, CD36, CYP3A5, CYP4A11, CYP4F2, FUT2, GCKR, HACL1, MS4A6A, NUMA1, PECR, PHF21A, PKD2L1, PNPLA3, SCARB1, SLCO1A2, SLCO1B1, THEM4, TRIM65, UGT2B7
